Paper: PMC5446995
Gene lists read by software from the paper's tables and supplementary files (Rummagene). Names were converted to human gene symbols, whatever the organism studied; row order is not kept.

Column: Table_2.csv--gene_symbol
Caption: Click here for additional data file
Genes (25): ACHE, ADCY2, ADCY6, ADCY7, CACNA1G, CALB1, CHRNA2, GALR3, GRIK3, GRM1, KCNA6, KCNMB4, KCNQ3, KCNQ4, MYCBPAP, OPRK1, PDYN, PRKN, PTGER4, RELN, SHISA6, SLC1A6, SLC29A1, SST, UNC13C
